Paper: PMC9908957
Source: Rummagene, which extracts columns of genes from supplementary tables. Genes are given as human symbols even where the study used another organism, and not in the table's order.

Column: Table3.docx-0-GENE
Caption: Click here for additional data file
Genes (34): CCDC39 CCDC40 CCNO CFAP298 DNAAF1 DNAAF11 DNAAF19 DNAAF2 DNAAF3 DNAAF4 DNAAF5 DNAAF6 DNAH1 DNAH5 DNAH9 DNAJB13 DNAL1 DRC1 DRC2 DRC4 FOXJ1 GAS2L2 LRRC56 ODAD2 ODAD3 ODAD4 RSPH1 RSPH3 RSPH4A RSPH9 SPAG1 SPEF2 STK36 ZMYND10
